Source: Rummagene, which extracts columns of genes from supplementary tables. Genes are given as human symbols even where the study used another organism, and not in the table's order.

Genes (40): CCN2, NBN, IL11RA, ICAM1, CD47, FZD6, VEGFA, CFI, IL7, HMGB2, MTX1, TFEB, PRKAA1, REV3L, TLR5, PLD1, CFH, CXCL3, SPTAN1, CHRNA3, ITGA9, FLNB, GADD45B, GTF2I, MAPK11, EDNRB, MAPK9, ITGA3, BNIP3, RASA1, FGD2, PDGFRL, CXCL11, SLC22A3, TYMS, C9, TLR3, CYP26B1, TFPI2, RAB28
Column: ar3069.nxml--Gene_symbol
Caption: different functional classes of genes. The results are presented in compiled form in Table **5**  Functional classification of genes modulated by iloprost in SSc patients without digital ulcersBNIP3RASA1PRKAA1NBNMAPK11GADD45BVEGFTYMSCTGFTFPI2FZD6ITGA3ITGA9CHRNA3IL11RAICAM1EDNRBSLC22A3CD47CXCL3CXCL11PLD1CYP26B1MAPK9REV3LHMGB2RAB28GTF2ITFEBMTX1PDGFRLFLNBSPTAN1FGD2TLR3TLR5CFHIL7CFIC9

Paper: PMC2945021
